Source: Rummagene, which extracts columns of genes from supplementary tables. Genes are given as human symbols even where the study used another organism, and not in the table's order.

Genes (233): ADAM30, ANO6, ANXA4, ANXA8, ASB13, ASB15, BBOX1, BEND2, BLID, BMP2, BMP8B, BRIP1, BRME1, BTG1, C16orf90, CCDC102B, CCDC172, CCR5, CD109, CD22, CENPS-CORT, CGB2, CIAPIN1, CLIC2, CLK1, CLSTN1, CNOT6L, CNOT9, CNPY3, CPLANE1, CRTC1, CSNK1A1, CTNNA2, CYGB, CYP20A1, DCST1, DLX3, DNAAF19, DNAJC1, DPYSL2, DZIP1, ELMOD1, EQTN, ERICH6, EXOC2, EXOC5, F8A3, FAM171A2, FAM234B, FGD2, FGF6, FNDC8, FSD2, GABRG2, GALNT13, GATM, GCA, GK5, GKN2, GLDN, GLMN, GNB2, GP2, GPD1, GTF2F1, HCST, HECTD2, HEMK1, HIF1AN, HOXA2, HYLS1, IGDCC4, IGFN1, INPP1, INTU, ITGA11, ITGA4, ITIH2, IYD, JARID2, KANK4, KCNJ6, KIFAP3, KISS1R, KMT2A, KRTAP9-7, KYNU, LCE1E, LIMS3, LLGL1, LONRF3, LOXL2, LRRC8C, MAK, MAPK11, MAPK7, MARCKS, MFAP4, MGAT3, MICALL1, MMS22L, MORN3, MUC7, MUCL1, MYLK4, MYPOP, NANP, NCF1, NEIL1, NGF, NLRP1, NMBR, NRROS, NT5DC1, NTN4, NXN, OGFOD3, OR10G2, OR52K2, OXSM, P2RX2, P2RY14, PACSIN2, PBX2, PCDH1, PCDHB11, PCDHB5, PCDHGA1, PCDHGA10, PCDHGA11, PCDHGA12, PCDHGA2, PCDHGA3, PCDHGA5, PCDHGA6, PCDHGA7, PCDHGA8, PCDHGA9, PCDHGB1, PCDHGB2, PCDHGB3, PCDHGB4, PCDHGB5, PCDHGB6, PCDHGB7, PCDHGC3, PCDHGC4, PCDHGC5, PCID2, PDCD2, PFN2, PID1, PIGN, PLAAT2, POGLUT1, POTEB, POTEB2, PPP5C, PRL, PRR14L, PRR5, PRR5-ARHGAP8, RECQL4, RNF114, RP9, RPA3, RPE, RPL10L, RPRD1A, RSPRY1, RUFY2, SAP30L, SCAI, SEH1L, SELPLG, SERPINA7, SERPINF1, SETD4, SGSM3, SHISA3, SIX2, SLC10A1, SLC10A3, SLC10A5, SLC26A11, SLC35A1, SLC39A11, SLC49A4, SLC66A2, SOX5, SPIN2A, SPIN2B, SSRP1, ST3GAL4, STIM1, SYT10, SYT15, TAF4, TBX18, TOB1, TOX, TRA2B, TRIM49, TRIM49B, TRIM49C, TRIM6, TRIM6-TRIM34, TRMT5, TRPM6, TRUB1, TYW2, UBE3C, UCP1, UIMC1, UNC13A, USP17L11, USP17L17, USP17L18, USP17L20, USP17L22, USP17L3, WDR27, XPR1, XYLB, XYLT1, ZFAT, ZKSCAN2, ZNF17, ZNF484, ZNF578, ZNF705D, ZNF805, ZNF883
Column: ppat.1010141.s001.xlsx-rp1A-S1_Table_sgRNAs_and_genes_enriched_in_each_CRISPR_Cas9_screen_for_highly_H5N1_virus_infection
Caption: times, and identified robust enrichment of 979 sgRNAs (≥15 reads) targeting 648 human genes (**S1 Table**)  sgRNAs and genes enriched in each CRISPR/Cas9 screen for highly pathogenic H5N1 virus infection.(XLSX)  Click here for additional data file

Genes (217): ABHD14A, ACBD7, AKR1D1, ALDH9A1, ALPG, ANKRD45, ANXA11, ANXA8L1, APOL6, ARHGAP42, BATF2, BOC, C12orf60, C16orf95, C1QBP, C8A, C9orf152, CAPRIN1, CCDC181, CCNA1, CCSER2, CCZ1, CCZ1B, CD209, CDC5L, CFAP184, CGB1, CGB7, CHRNA4, CIB1, CLSPN, CNTNAP3, CNTNAP3B, COPG1, CRAT, CSF3R, CTAGE9, CTCF, CXADR, CXCL11, DACH1, DBN1, DCAF8L1, DCDC2, DDRGK1, DDX39A, DPP6, DYNC1LI2, DYNC2LI1, EEF2KMT, EMC1, ENPP1, EPHB2, FAAP24, FAM168B, FAM174A, FAM25A, FAM25C, FARP1, FBLN1, FEM1B, FOLR1, FOXO1, GALNT3, GALP, GJB4, GLRX5, GLS, GOLGA6B, GOLGA6C, GOLGA6D, GOLGA6L9, GPR26, GRK5, GSDMC, GSDMD, GSTZ1, H2AC13, HAPLN1, HASPIN, HAVCR2, HBS1L, HEY1, HLA-DQA1, HLA-E, HSD11B2, ICOSLG, IL12B, IVL, JDP2, JOSD1, KCNG1, KIF27, KL, LIM2, LIN28A, LLGL2, LMTK2, LRRFIP2, MAD2L2, MAP2K4, MAP2K6, MAPK10, MED17, METTL6, MMD2, MT1B, MT1M, MTG2, NACC1, NDUFS7, NFIC, NFYB, NLGN2, NPSR1, NT5C, NT5C1B-RDH14, NYNRIN, OLFM1, OPRPN, OR4F5, OR5I1, OR7A10, OR7E24, OR9A4, PACSIN2, PAIP2B, PATE3, PCDHA1, PCDHA10, PCDHA11, PCDHA12, PCDHA13, PCDHA2, PCDHA3, PCDHA4, PCDHA5, PCDHA6, PCDHA7, PCDHA8, PCDHA9, PCDHAC1, PCDHAC2, PCNP, PDZK1, PEBP1, PGAM2, PIK3R5, PIP4K2A, PIWIL2, PLD3, PLSCR2, PLXNA2, POTEG, POTEH, POTEI, POTEM, PPIAL4E, PPP1R3G, PYCR1, QTMAN, RAB27A, RAB37, RAD51C, RARB, RAVER1, RCVRN, REXO1, RGS4, ROBO2, S100A12, SAAL1, SCGB2A1, SELL, SERTAD3, SH3D19, SLC10A3, SLC12A4, SLC27A2, SLC29A1, SLC35A1, SLC4A9, SMR3A, SMR3B, SNTG2, SNTN, SPANXD, SPATA31A1, SPDYE2B, SPINK14, SPMIP6, SULF2, TAL1, TCAIM, TCHP, TLCD3A, TMBIM4, TMEM182, TRIM31, TRIO, TTR, UBE3B, UQCRHL, USP17L1, USP17L3, UVSSA, VPS4B, VSTM2L, WNT10B, WSB1, WWP1, ZDHHC18, ZNF471, ZNF585B, ZNF687, ZNF704, ZNF800
Column: ppat.1010141.s001.xlsx-rp1B-S1_Table_sgRNAs_and_genes_enriched_in_each_CRISPR_Cas9_screen_for_highly_H5N1_virus_infection

Genes (136): ACY1, ADAM30, ANKHD1-EIF4EBP3, ANXA4, BEND2, BMPR1A, C16orf78, C16orf90, CASP8AP2, CCDC102B, CCL1, CD109, CD22, CDH10, CLIC2, CLK1, CLSTN1, CNIH3, CPLANE1, CRTC1, CSGALNACT2, CTNNA2, CYTH3, DENND4B, DNAAF19, DNAH14, DPYSL2, EMILIN1, EXOC2, FA2H, FAM171A2, FAM234B, FBXL7, FDCSP, FKBP14, FNDC8, GABRG2, GATM, GHR, GK5, GPIHBP1, GSTT2, HCFC1R1, HDAC10, HECTD2, HEMK1, HID1, HSD17B4, IGDCC4, IGFN1, ITGA11, ITGA4, JARID2, KCNJ6, KRTAP9-7, KYNU, LCE1E, LILRA2, LLGL1, LONRF3, LRRC8C, LXN, MAPK11, MCM3, MED18, MMS22L, MORN3, MRPL3, MRPS12, MTNR1B, MYLK4, NCF1, NEIL1, NMBR, NTN4, NXN, OR10G2, OR2AP1, OR52K2, OR5L1, P2RX2, PACSIN2, PAF1, PCDHB11, PCDHGA5, PDCD2, PI15, PLAAT2, POGLUT1, PPP5C, PRR14L, PRR5, PRR5-ARHGAP8, RAB40A, RANBP1, RPRD1A, RPS10, SCAI, SEC63, SELPLG, SERPINA7, SERPINF1, SETD4, SHISA3, SIX2, SLC10A5, SLC25A30, SLC26A11, SLC30A7, SLC35A1, SLC49A4, SLC7A6, SPIN2A, SPIN2B, ST3GAL4, SYT15, TBX18, TMEFF1, TMEM140, TMEM68, TOX2, TRIM6, TRIM6-TRIM34, TRMT5, TRPV4, UBE3C, UIMC1, USP17L1, WFIKKN2, XYLT1, YWHAG, ZFAT, ZNF416, ZNF484, ZNF600, ZNF805
Column: ppat.1010141.s001.xlsx-rp2A-S1_Table_sgRNAs_and_genes_enriched_in_each_CRISPR_Cas9_screen_for_highly_H5N1_virus_infection

Genes (24): ADAM8, ALDH1L1, ANKRD45, ANXA8L1, CDK17, CXADR, DMWD, FAM120AOS, FGFRL1, FOXS1, MEIOB, PACSIN2, PROB1, PTPRM, REXO1, RSF1, SLC10A3, SLC1A6, SLC27A2, SLC35A1, TMEM101, WNT10A, ZNF30, ZNF471
Column: ppat.1010141.s001.xlsx-rp2B-S1_Table_sgRNAs_and_genes_enriched_in_each_CRISPR_Cas9_screen_for_highly_H5N1_virus_infection

Genes (227): ABHD2, ABLIM3, ADRA1D, ANKRD45, ANXA8, APOH, ARL8B, BCL7B, BRCA2, BRICD5, C16orf95, C17orf78, CAMTA2, CAPN8, CCDC73, CD38, CDH10, CEPT1, CHKB, CHST8, CLSTN1, CMPK2, CMTR2, CNIH3, COG8, COX6A1, CXCL9, CYP3A4, CYSRT1, DCT, DDOST, DGCR2, DPAGT1, DTD2, ECSIT, EGFR, EHF, EIF3E, EIF4E3, ENTPD8, EOLA1, EPHA3, ERGIC1, ERV3-1, FCSK, FDCSP, FGD4, FGF6, FNBP1L, FRMD3, FSD2, FXYD7, FZD6, GADD45GIP1, GAGE1, GAGE12B, GAGE12C, GAGE12D, GAGE12E, GAGE12F, GAGE12G, GAGE12I, GAGE12J, GAGE13, GAGE2B, GAGE2C, GAGE2D, GAGE2E, GAGE5, GAGE6, GAGE7, GLDC, GLTP, GRWD1, HCFC1R1, HECTD2, HES6, HIC1, HLA-DMA, HSD11B1L, HSD17B12, HSPA1B, IER3, IGDCC4, ITGA4, JARID2, JUNB, KCNJ6, KCNJ9, KLC2, KRTAP20-3, KYNU, LRCH3, LRIF1, LRRC26, MATCAP2, MED18, METTL17, MMD, MMS22L, MPZL2, MT1G, MTCH2, MTNR1A, MUC17, MXI1, NEIL1, NLRP14, NPIPA1, NPIPA2, NPIPA3, NXNL2, OR1G1, OR2A5, OR2AP1, OR4D1, OR4F5, P2RX2, PACSIN2, PAF1, PCDHA1, PCDHA10, PCDHA11, PCDHA12, PCDHA13, PCDHA2, PCDHA3, PCDHA4, PCDHA5, PCDHA6, PCDHA7, PCDHA8, PCDHA9, PCDHAC1, PCDHAC2, PCDHB11, PCDHGA1, PCDHGA10, PCDHGA5, PCDHGA9, PDCD2, PGAP1, PGD, PHACTR3, PLAAT2, PLVAP, POTEJ, PRKX, PRMT9, PRR23B, PRSS22, PSMC3, RAD51AP1, RBFOX3, RBM34, RHEX, RNF14, RNF141, RNF181, RPUSD4, S100A6, SIX2, SLC13A1, SLC25A18, SLC25A30, SLC26A11, SLC30A7, SLC34A1, SLC35A1, SLC39A12, SLC4A11, SLC7A6, SLCO2A1, SPACA3, SPDYE2, SPDYE2B, SPDYE6, SPIN2A, SPIN2B, SSX5, ST3GAL4, STAG2, TAAR9, TAPBPL, TBX18, TC2N, THPO, TLCD3A, TLK1, TMEFF1, TMEM200B, TMEM225, TMLHE, TNF, TOP6BL, TRMT61A, TRPC5OS, UBE3C, UIMC1, URGCP, URGCP-MRPS24, USP17L11, USP17L12, USP17L13, USP17L17, USP17L18, USP17L19, USP17L20, USP17L21, USP17L22, USP17L24, USP17L25, USP17L26, USP17L27, USP17L28, USP17L29, USP17L30, USP17L4, USP17L5, USP37, WIPF1, ZFAT, ZNF213, ZNF670, ZNF709, ZNF782, ZNHIT6
Column: ppat.1010141.s001.xlsx-rp3A-S1_Table_sgRNAs_and_genes_enriched_in_each_CRISPR_Cas9_screen_for_highly_H5N1_virus_infection

Genes (38): ALDH1A1, ANKRD45, AP2A2, CDC42EP1, CDK5RAP2, CT47A1, CT47A10, CT47A11, CT47A12, CT47A2, CT47A3, CT47A4, CT47A5, CT47A6, CT47A7, CT47A8, CT47A9, CT47B1, EDA2R, EVPLL, GIP, KRT73, KRTAP5-7, MAP2K4, PACSIN2, PDILT, PPIAL4C, PTPN13, RALY, RPS21, SLC10A3, SLC27A2, SLC35A1, TCHP, TNFRSF18, TRAM2, WTAP, ZNF471
Column: ppat.1010141.s001.xlsx-rp3B-S1_Table_1_sgRNAs_and_genes_enriched_in_each_CRISPR_Cas9_screen_for_highly_H5N1_virus_infection

Genes (697): ABHD14A, ABHD2, ABLIM3, ACBD7, ACY1, ADAM30, ADAM8, ADRA1D, AKR1D1, ALDH1A1, ALDH1L1, ALDH9A1, ALPG, ANKHD1-EIF4EBP3, ANKRD45, ANO6, ANXA11, ANXA4, ANXA8, ANXA8L1, AP2A2, APOH, APOL6, ARHGAP42, ARL8B, ASB13, ASB15, BATF2, BBOX1, BCL7B, BEND2, BLID, BMP2, BMP8B, BMPR1A, BOC, BRCA2, BRICD5, BRIP1, BRME1, BTG1, C12orf60, C16orf78, C16orf90, C16orf95, C17orf78, C1QBP, C8A, C9orf152, CAMTA2, CAPN8, CAPRIN1, CASP8AP2, CCDC102B, CCDC172, CCDC181, CCDC73, CCL1, CCNA1, CCR5, CCSER2, CCZ1, CCZ1B, CD109, CD209, CD22, CD38, CDC42EP1, CDC5L, CDH10, CDK17, CDK5RAP2, CENPS-CORT, CEPT1, CFAP184, CGB1, CGB2, CHKB, CHRNA4, CHST8, CIAPIN1, CIB1, CLIC2, CLK1, CLSPN, CLSTN1, CMPK2, CMTR2, CNIH3, CNOT6L, CNOT9, CNPY3, CNTNAP3, CNTNAP3B, COG8, COPG1, COX6A1, CPLANE1, CRAT, CRTC1, CSF3R, CSGALNACT2, CSNK1A1, CT47A1, CT47A10, CT47A11, CT47A12, CT47A2, CT47A3, CT47A4, CT47A5, CT47A6, CT47A7, CT47A8, CT47A9, CT47B1, CTAGE9, CTCF, CTNNA2, CXADR, CXCL11, CXCL9, CYGB, CYP20A1, CYP3A4, CYSRT1, CYTH3, DACH1, DBN1, DCAF8L1, DCDC2, DCST1, DCT, DDOST, DDRGK1, DDX39A, DENND4B, DGCR2, DLX3, DMWD, DNAAF19, DNAH14, DNAJC1, DPAGT1, DPP6, DPYSL2, DTD2, DYNC1LI2, DYNC2LI1, DZIP1, ECSIT, EDA2R, EEF2KMT, EGFR, EHF, EIF3E, EIF4E3, ELMOD1, EMC1, EMILIN1, ENPP1, ENTPD8, EOLA1, EPHA3, EPHB2, EQTN, ERGIC1, ERICH6, ERV3-1, EVPLL, EXOC2, EXOC5, F8A3, FA2H, FAAP24, FAM120AOS, FAM168B, FAM171A2, FAM174A, FAM234B, FAM25A, FARP1, FBLN1, FBXL7, FCSK, FDCSP, FEM1B, FGD2, FGD4, FGF6, FGFRL1, FKBP14, FNBP1L, FNDC8, FOLR1, FOXO1, FOXS1, FRMD3, FSD2, FXYD7, FZD6, GABRG2, GADD45GIP1, GAGE1, GAGE12B, GAGE12C, GAGE12D, GAGE12E, GAGE12F, GAGE12G, GAGE12I, GAGE12J, GAGE13, GAGE2B, GAGE2C, GAGE2D, GAGE2E, GAGE5, GAGE6, GAGE7, GALNT13, GALNT3, GALP, GATM, GCA, GHR, GIP, GJB4, GK5, GKN2, GLDC, GLDN, GLMN, GLRX5, GLS, GLTP, GNB2, GOLGA6B, GOLGA6C, GOLGA6D, GOLGA6L9, GP2, GPD1, GPIHBP1, GPR26, GRK5, GRWD1, GSDMC, GSDMD, GSTT2, GSTZ1, GTF2F1, H2AC13, HAPLN1, HASPIN, HAVCR2, HBS1L, HCFC1R1, HCST, HDAC10, HECTD2, HEMK1, HES6, HEY1, HIC1, HID1, HIF1AN, HLA-DMA, HLA-DQA1, HLA-E, HOXA2, HSD11B1L, HSD11B2, HSD17B12, HSD17B4, HSPA1B, HYLS1, ICOSLG, IER3, IGDCC4, IGFN1, IL12B, INPP1, INTU, ITGA11, ITGA4, ITIH2, IVL, IYD, JARID2, JDP2, JOSD1, JUNB, KANK4, KCNG1, KCNJ6, KCNJ9, KIF27, KIFAP3, KISS1R, KL, KLC2, KMT2A, KRT73, KRTAP20-3, KRTAP5-7, KRTAP9-7, KYNU, LCE1E, LILRA2, LIM2, LIMS3, LIN28A, LLGL1, LLGL2, LMTK2, LONRF3, LOXL2, LRCH3, LRIF1, LRRC26, LRRC8C, LRRFIP2, LXN, MAD2L2, MAK, MAP2K4, MAP2K6, MAPK10, MAPK11, MAPK7, MARCKS, MATCAP2, MCM3, MED17, MED18, MEIOB, METTL17, METTL6, MFAP4, MGAT3, MICALL1, MMD, MMD2, MMS22L, MORN3, MPZL2, MRPL3, MRPS12, MT1B, MT1G, MT1M, MTCH2, MTG2, MTNR1A, MTNR1B, MUC17, MUC7, MUCL1, MXI1, MYLK4, MYPOP, NACC1, NANP, NCF1, NDUFS7, NEIL1, NFIC, NFYB, NGF, NLGN2, NLRP1, NLRP14, NMBR, NPIPA1, NPIPA2, NPIPA3, NPSR1, NRROS, NT5C, NT5C1B-RDH14, NT5DC1, NTN4, NXN, NXNL2, NYNRIN, OGFOD3, OLFM1, OPRPN, OR10G2, OR1G1, OR2A5, OR2AP1, OR4D1, OR4F5, OR52K2, OR5I1, OR5L1, OR7A10, OR7E24, OR9A4, OXSM, P2RX2, P2RY14, PACSIN2, PAF1, PAIP2B, PATE3, PBX2, PCDH1, PCDHA1, PCDHA10, PCDHA11, PCDHA12, PCDHA13, PCDHA2, PCDHA3, PCDHA4, PCDHA5, PCDHA6, PCDHA7, PCDHA8, PCDHA9, PCDHAC1, PCDHAC2, PCDHB11, PCDHB5, PCDHGA1, PCDHGA10, PCDHGA11, PCDHGA12, PCDHGA2, PCDHGA3, PCDHGA5, PCDHGA6, PCDHGA7, PCDHGA8, PCDHGA9, PCDHGB1, PCDHGB2, PCDHGB3, PCDHGB4, PCDHGB5, PCDHGB6, PCDHGB7, PCDHGC3, PCDHGC4, PCDHGC5, PCID2, PCNP, PDCD2, PDILT, PDZK1, PEBP1, PFN2, PGAM2, PGAP1, PGD, PHACTR3, PI15, PID1, PIGN, PIK3R5, PIP4K2A, PIWIL2, PLAAT2, PLD3, PLSCR2, PLVAP, PLXNA2, POGLUT1, POTEB, POTEG, POTEH, POTEI, POTEM, PPIAL4C, PPIAL4E, PPP1R3G, PPP5C, PRKX, PRL, PRMT9, PROB1, PRR14L, PRR23B, PRR5, PRR5-ARHGAP8, PRSS22, PSMC3, PTPN13, PTPRM, PYCR1, QTMAN, RAB27A, RAB37, RAB40A, RAD51AP1, RAD51C, RALY, RANBP1, RARB, RAVER1, RBFOX3, RBM34, RCVRN, RECQL4, REXO1, RGS4, RHEX, RNF114, RNF14, RNF141, RNF181, ROBO2, RP9, RPA3, RPE, RPL10L, RPRD1A, RPS10, RPS21, RPUSD4, RSF1, RSPRY1, RUFY2, S100A12, S100A6, SAAL1, SAP30L, SCAI, SCGB2A1, SEC63, SEH1L, SELL, SELPLG, SERPINA7, SERPINF1, SERTAD3, SETD4, SGSM3, SH3D19, SHISA3, SIX2, SLC10A1, SLC10A3, SLC10A5, SLC12A4, SLC13A1, SLC1A6, SLC25A18, SLC25A30, SLC26A11, SLC27A2, SLC29A1, SLC30A7, SLC34A1, SLC35A1, SLC39A11, SLC39A12, SLC49A4, SLC4A11, SLC4A9, SLC66A2, SLC7A6, SLCO2A1, SMR3A, SNTG2, SNTN, SOX5, SPACA3, SPANXD, SPATA31A1, SPDYE2, SPDYE2B, SPDYE6, SPIN2A, SPIN2B, SPINK14, SPMIP6, SSRP1, SSX5, ST3GAL4, STAG2, STIM1, SULF2, SYT10, SYT15, TAAR9, TAF4, TAL1, TAPBPL, TBX18, TC2N, TCAIM, TCHP, THPO, TLCD3A, TLK1, TMBIM4, TMEFF1, TMEM101, TMEM140, TMEM182, TMEM200B, TMEM225, TMEM68, TMLHE, TNF, TNFRSF18, TOB1, TOP6BL, TOX, TOX2, TRA2B, TRAM2, TRIM31, TRIM49, TRIM49B, TRIM49C, TRIM6, TRIM6-TRIM34, TRIO, TRMT5, TRMT61A, TRPC5OS, TRPM6, TRPV4, TRUB1, TTR, TYW2, UBE3B, UBE3C, UCP1, UIMC1, UNC13A, UQCRHL, URGCP, URGCP-MRPS24, USP17L1, USP17L11, USP17L12, USP17L13, USP17L17, USP17L18, USP17L19, USP17L20, USP17L21, USP17L22, USP17L24, USP17L25, USP17L26, USP17L27, USP17L28, USP17L29, USP17L3, USP17L30, USP17L4, USP17L5, USP37, UVSSA, VPS4B, VSTM2L, WDR27, WFIKKN2, WIPF1, WNT10A, WNT10B, WSB1, WTAP, WWP1, XPR1, XYLB, XYLT1, YWHAG, ZDHHC18, ZFAT, ZKSCAN2, ZNF17, ZNF213, ZNF30, ZNF416, ZNF471, ZNF484, ZNF578, ZNF585B, ZNF600, ZNF670, ZNF687, ZNF704, ZNF705D, ZNF709, ZNF782, ZNF800, ZNF805, ZNF883, ZNHIT6
Column: ppat.1010141.s001.xlsx-counts_of_gRNA-S1_Table_sgRNAs_and_genes_enriched_in_each_CRISPR_Cas9_screen_for_highly_H5N1_virus_infection

Paper: PMC8675923
